Paper: PMC12877234
Source: Rummagene, which extracts columns of genes from supplementary tables. Genes are given as human symbols even where the study used another organism, and not in the table's order.

Column: mmc2.xlsx-S5-Unnamed_4
Genes (6): CHST10, DNAJC1, JMJD1C, LRRN2, MAD1L1, NEGR1
